Paper: PMC7858147
Source: Rummagene, which extracts columns of genes from supplementary tables. Genes are given as human symbols even where the study used another organism, and not in the table's order.

Column: main.nxml--Gene_name
Caption: (www.PremierBiosoft.com) and synthesized by Generay biotechnology (Shanghai, China). The primer information is listed in **Table 1**  Primers used in the real-time quantitative PCR assay of genesGAPDHPOU1F1VIPRTRHRPPARαPGRSrebf2IRF2BP2CLOCKPER2CGARELNPRLGNRHRSDC1FSH
Genes (14): BRD2, CGA, CLOCK, GAPDH, GNRHR, IRF2BP2, PER2, PGR, POU1F1, PRL, RELN, SDC1, TRHR, VIPR1
